Source: Rummagene, which extracts columns of genes from supplementary tables. Genes are given as human symbols even where the study used another organism, and not in the table's order.

Genes (237): HRH4, CXCL3, OCLN, GJD2, COMP, ZNF177, LBP, ADH1B, STC1, CCL8, AKR1C4, RAB17, ROR1, TSHR, HYAL1, SERPINA11, KLK2, SLC37A4, TNNI1, WFDC5, GNMT, IL1A, CERS4, ABCG5, APOA5, CRISPLD1, MFAP4, ADH1C, TGM3, HPCAL4, CPEB3, F9, CDH8, DSC1, IYD, PEX7, CFC1, CD1A, DUOX2, FGB, SLC17A2, FGF2, DPP7, ERBB3, POMC, ACBD4, HPR, ZNF219, CNTNAP4, OLIG2, PPARG, TAMALIN, SLCO4A1, UGT2B28, H2AC14, ARSA, SERPINC1, GJB1, PTGIS, C9, C8G, SLC22A1, PAX8, NAALAD2, PTGS1, CYP1A1, KLK12, PRSS16, CYP4F12, AHSG, KDELR3, RAG2, ITIH1, FUOM, PODN, CYP2A7, SPP2, AGER, SLC26A7, AVP, TPO, IVL, SERPINA10, FBXL16, SCARF1, GCKR, OR4D1, CCN5, ZG16, SFTPD, CD1B, APOH, GC, CYP1A2, NTS, F2RL1, EN1, MAPK8IP2, DSEL, ALOX12, GPAM, AR, MESP2, OCA2, HSD17B14, CPN2, SLC25A10, PMCH, CYP2A6, CCL7, ITGBL1, PRRG2, DCD, POU1F1, ZNF37A, TBATA, BIN1, CD1E, LIPC, MAPK8IP1, AK5, C8B, KLK3, SERPIND1, HRG, MMP3, TBC1D16, SCD, BDKRB1, SHMT1, TGM1, TPSB2, CYP4F8, APOC2, NR2F1, TMPRSS11D, TMEM17, ALB, IL6ST, SLC10A1, CALML5, GPC5, ACOX2, MAT1A, APOBEC1, LIF, SLC20A2, PITX1, OXT, ZFHX3, RCN3, ATP6V0E1, AKR1D1, THRSP, SLC38A3, SLC38A4, TM4SF4, ROM1, KRT4, CAV2, NR1I3, UGT2B4, MYORG, FTCD, SEMG2, LECT2, GPR20, CYP2J2, PTH, PPARGC1A, TRIM68, DIXDC1, ITIH4, RAMP3, ADH7, INPP5J, KCNA1, EVA1C, P3H4, FAM241B, GPD1, UPB1, APCS, SCGB2A2, CPLX2, FOXE1, GPRC5C, ACVRL1, MSLN, SEMG1, PBX4, CNIH2, SERPINA3, CPS1, GAL3ST4, ETFDH, KCNIP2, KLK8, THNSL1, LY6D, HPX, APOB, PTPRG, FZD1, MDM4, APOC3, SERPINA7, SEC23A, FSHB, CHIA, CYP4F11, PRKAR1B, ANKRD6, PGM3, CSF3, TRPM4, SFTPB, A1BG, TWSG1, CCL11, F2, CCL25, HOOK2, SOX7, FGA, PZP, ORM2, OLFM2, C6, COL12A1, HTATSF1, UROC1, KCNS3, APOA2, TM4SF5, TMPRSS2, MBL2
Column: 1471-2148-8-154-S1.xls-Hs_all_TSG_final-Unnamed_2
Caption: cell number and weight. For example, in an adult human, a lung weighs about **1**  Additional file 1A list of all the human tissue/organ-specific genes counted in Table 1. This list includes the gene symbols, gene features and some other details. Gene expression was defined by the conservative criterion described in the Methods and probe sets annotated with an "_x" appended to the probe set name were retained  Click here for file

Paper: PMC2424036
